Paper: PMC3014467
Source: Rummagene, which extracts columns of genes from supplementary tables. Genes are given as human symbols even where the study used another organism, and not in the table's order.

Column: 10195_2010_Article_114.nxml--Gene
Caption: CMT is a genetically heterogeneous disorder (Table **1**)  Genetic classification of hereditary motor and sensory neuropathiesPMP-22P0 proteinLITAFEGR2Neurofilament light chainKIF1BMFN2RAB7TRPV4GARSHSPB1POHSPBELam in A/CMed25GDAP1MP2EGRP2PRXPMO-22MTMR2SBF2SH3TC2 (KLAA1985)NDRG1PeriaxinFGD4FIG4Seipin/BSCL2SPG20
Genes (15): MFN2, PRX, SPART, SBF2, KIF1B, EGR2, MTMR2, FGD4, LITAF, HSPB1, TRPV4, NDRG1, GDAP1, PMP2, FIG4
